Paper: PMC6459557 (part 2 of 2)
Gene lists read by software from the paper's tables and supplementary files (Rummagene). Names were converted to human gene symbols, whatever the organism studied; row order is not kept.

Column: pbio.3000201.s010.xlsx-sheet-Unnamed_22
Genes (97): ADAMTS2 ALDH1A3 ALDH1L2 ANGPT1 ANGPT2 C5orf46 CAVIN3 CCDC68 CCL2 CDKN2B CFAP251 COL3A1 COL4A1 COL4A6 COL5A3 COL6A1 COL6A2 COL6A3 COLEC10 COPZ2 CTHRC1 CXCL8 DDX10 DIO2 DOK6 ELFN1 EPAS1 EPHB6 EREG EVA1C F2RL1 FAM107B FAP FLT1 FRMD3 GALNT5 GNG2 GREM2 GRIA1 HSPB6 IGFBP7 IL1R1 ITGA11 ITGA2 ITGA8 ITGB5 ITGBL1 JAG1 JCAD LAMA4 LHX8 LIPG MBP MMP1 MYLK NALF1 NETO1 NID2 NNMT NPTX1 OSR1 PAMR1 PCDH7 PCDH9 PDGFA PRNP PRRX2 PTGS1 PTPRN2 RAB27B RASGRF2 RBP1 RCAN2 RELN RNF152 SCIN SERPINB2 SIM2 SLC7A11 SLIT2 SNCA SPARC STK32B SYTL5 TBC1D8 TBX2 THBS1 TIMP3 TM4SF18 TMEM204 TNFRSF11B TNFRSF21 TOX2 TPBG TRIML2 WNT5A ZNF469

Column: pbio.3000201.s010.xlsx-sheet-Unnamed_30
Genes (66): ADAMTS18 ADORA1 ANPEP ARSI ASS1 ATP8B1 BST1 CADM1 CCBE1 CD24 CD70 CD82 CDCP1 CELF2 CORO2B CPA4 DAPK1 DBNDD1 DSC3 DYSF EBF2 ELOVL2 FMNL1 FXYD6 GCNT1 HAPLN1 HOXB2 HOXB3 HOXB4 IGFBP2 ITGA7 KCNK6 KIF5A KISS1 KRT7 LMTK3 LOXL4 LRRN1 NEFM NLRP2 NRGN NRP2 PAX8 PDE1C PEX5L PLCXD3 PPP1R14A PRDM8 PRICKLE1 PTPRB RGS5 ROR2 SLITRK5 SPINT2 SPTBN2 ST6GALNAC5 SYNDIG1 SYT11 TENM2 TIE1 TNNT1 TRH TRIM58 ZIC1 ZIC2 ZNF558

Column: pbio.3000201.s012.xlsx-Sheet1-FOXD1
Caption: Fig 3E. Among them, FOXD1 was the most significantly down-regulated gene in YAP−/− hMSCs (**S4 Data**)  Potential TEAD targets among the down-regulated genes in YAP−/− hMSCs.hMSC, human mesenchymal stem cell; TEAD, TEA domain transcriptional factor; YAP, Yes-associated protein.(XLSX)  Click here for additional data file
Genes (460): ABCA5 ADAM33 ADRB2 AFAP1L1 AFDN AIFM2 AKR1C1 ALDH1A3 AMOT ANXA3 AOX1 APOC1 ARHGAP11A ARID3B ARMCX2 ARPIN ARSI ARTN ATAD2 ATAD5 ATOH8 ATP2A3 AVPI1 B3GNT9 BACE2 BARD1 BATF3 BCL2 BCL2L11 BIRC5 BMAL2 BRCA2 BST1 BUB1B C1QL4 C1QTNF2 C3orf18 C6orf132 C9orf40 CACNG6 CAD CADM1 CALY CASP4 CAVIN2 CAVIN3 CBR1 CBX2 CCBE1 CCDC85C CCNA2 CCNB2 CD163L1 CD24 CD55 CD9 CDC20 CDC6 CDC7 CDCA3 CDCA5 CDCA7 CDCA7L CDCA8 CDK1 CDKN1C CELF2 CENPA CENPF CENPI CENPK CENPM CENPW CEP152 CEP55 CEP72 CEP78 CFAP20DC CFLAR CGN CGNL1 CIP2A CKAP2L CNTN1 CNTRL COL12A1 CORO2B CTHRC1 CTSV CXCL12 CYP2S1 DAPK2 DBF4 DECR1 DEK DEPDC1B DGCR6 DIAPH3 DIRAS2 DLX1 DLX2 DLX5 DMC1 DNAJC15 DNER DSC3 DSCAM DUT E2F2 ECT2 EGR1 ELOVL2 ENOX1 EPB41 EPOP EPS8L2 ERCC6L ETS1 EVC2 EXO1 EZH2 EZR F10 FAM110A FAM162B FANCD2 FANCE FAP FBN2 FBXO43 FBXO5 FGF5 FGFR4 FHOD3 FIRRM FKBP11 FKBP5 FMNL1 FOS FOSB FOXRED2 FRZB FZD4 FZD6 G0S2 GABRQ GADD45B GAL3ST3 GANC GAREM2 GAS1 GAS2L3 GBX2 GCNT1 GEM GFRA1 GINS1 GINS3 GIPC3 GNAZ GNGT2 GPRASP1 GPRASP2 GPRC5B GPSM3 GSDMD H2AZ1 H2AZ2 HAS2 HHIP HHIPL1 HIC1 HMGB1 HMGN2 HMMR HOXA2 HOXA3 HOXB2 HOXB3 HOXB4 HROB HTRA3 HYLS1 ID2 IGFBP3 IGFBP5 IL6R INCENP IQGAP3 IQSEC3 IRF6 IRS2 IRX2 ITGA6 ITGA7 ITGB4 ITGB8 JADE1 KAZN KCNA6 KCNK1 KCNK6 KCTD8 KHDC1 KIF14 KIF15 KIF18A KIF18B KIF20B KIF23 KIF2C KISS1 KLF5 KLHL14 KNL1 KNTC1 KRT19 KRT7 KRT81 LIG1 LITAF LMCD1 LMNB1 LMNB2 LMO4 LOXL3 LOXL4 LRRC15 LRRK1 LYL1 MAB21L1 MACROH2A2 MAOA MAP3K9 MCCC2 MCM2 MCM3 MCM4 MCM5 MCM7 ME3 MEGF6 MEX3B MGMT MND1 MOCOS MRGPRF MSX1 MT1A MYBL2 NAPRT NASP NBEAL2 NCAPD2 NCAPD3 NCAPG NDC1 NDC80 NDE1 NEFH NEIL3 NETO2 NEURL1B NFASC NHERF1 NIBAN1 NKX6-1 NLRX1 NOD1 NPAS2 NPR3 NRGN NSD2 NTNG1 NUDT19 NUF2 NUP107 NUSAP1 ORC1 OSR1 OTUD1 PAIP2B PALM3 PARP12 PARP14 PARPBP PARVB PASK PAX3 PAX8 PCDH18 PCDHGB5 PCSK6 PDE10A PDLIM1 PHF19 PIM1 PIMREG PKMYT1 PKN3 PKP4 PLAAT3 PLK4 PM20D2 PNMA2 POC1A PODXL POLA1 POLQ POU3F3 PPL PPP1R13L PPP1R14A PPP2R3A PRDM1 PRDM16 PRDM8 PRKG1 PROSER2 PRR11 PRSS12 PSD4 PSMC3IP PSRC1 PTER PTGER1 PTGR2 PXMP4 RAD50 RAD51AP1 RAMP2 RBL1 RBP1 RCN3 RCOR2 RECQL4 RFC2 RFX2 RFX8 RGS11 RMI2 ROBO4 RPP25 RPS6KA1 RRM1 RRM2 RSPH9 RTL8A RUNX1T1 S100A6 S1PR1 SAMD9 SCARA3 SCG5 SECTM1 SERPINB1 SERPINB2 SETDB2 SFMBT1 SFMBT2 SGO1 SGO2 SH3RF3 SHOX2 SIGLEC15 SKA1 SKA3 SLC38A5 SLFN13 SLIT3 SLITRK5 SMC2 SMC3 SMOC1 SNAI1 SNCAIP SORCS2 SPAG1 SPC24 SPINT2 SPTBN2 ST6GAL2 ST6GALNAC5 ST8SIA1 STARD8 STAT5A STEAP1 STIL STMN1 STOM STRA6 STRIP2 STX11 SYDE2 SYNE2 TACC3 TBX3 TBXA2R TCIRG1 TEAD4 TEDC2 TENT5B TFAP4 TGM2 THBD THEMIS2 THSD1 TIMELESS TINAGL1 TJP1 TK1 TLE1 TLL1 TMCC3 TMEM119 TMEM132D TMEM204 TMEM255A TMEM88 TMPO TNNI3 TOP2A TRAIP TRIM14 TRIM47 TRIM59 TRIM7 TRIP13 TROAP TRPM2 TSPOAP1 TTK TXNRD2 UBE2C UBE2T UCP2 UHRF1 UPP1 USP1 USP43 VEGFA VILL VSNL1 WWC1 YPEL1 ZBTB38 ZC3HAV1L ZFP82 ZNF138 ZNF367 ZNF385D ZNF506 ZNF544 ZNF594 ZNF619 ZNF621 ZNF829 ZNRF2 ZWINT ZYG11A

Column: pbio.3000201.s016.xlsx-Fig_3D-Gene
Caption: WT, YAP−/−, and TAZ−/− hESCs. The numerical data underlying this figure are included in **S8 Data**  Numerical values of presented diagrams.(XLSX)  Click here for additional data file
Genes (1258): A2M ABAT ABCA3 ABCA5 ABCB1 ACHE ACKR3 ACOT1 ACOT2 ACSS1 ACTA2 ADAM33 ADAMTS12 ADAMTS14 ADAMTS18 ADAMTS2 ADAMTS9 ADGRF1 ADGRG6 ADGRL1 ADHFE1 ADIRF ADORA1 ADRA2C ADRB2 AFAP1L1 AFDN AGTR1 AHR AIF1L AIFM2 AK4 AK5 AKR1B10 AKR1C1 ALDH1A3 ALDOC ALMS1 AMOT AMPD3 ANGPT1 ANGPTL4 ANKRD1 ANKRD13B ANKRD18A ANKRD24 ANKRD29 ANLN ANO4 ANOS1 ANP32E ANPEP ANXA10 ANXA2R ANXA3 AOX1 AP1G2 AP1S3 APLN APLP1 APOBEC3B AQP1 ARFGEF3 ARHGAP11A ARHGAP19 ARHGAP24 ARHGDIG ARHGEF19 ARHGEF39 ARID3B ARMCX2 ARPIN ARPP21 ARSI ARSJ ARTN ASF1B ASIC1 ASPHD1 ASPM ASTE1 ATAD2 ATAD5 ATG4A ATOH8 ATP6AP2 AURKB AVPI1 B2M B3GALNT1 B3GNT9 B4GALNT1 BACE2 BARD1 BATF3 BCL2 BCL2A1 BCL2L11 BCOR BDNF BFSP1 BHLHE41 BIRC5 BLM BMAL2 BMP4 BMPER BNIP3 BORA BRCA1 BRCA2 BST1 BTBD19 BTN3A3 BUB1 BUB1B C18orf54 C1QL1 C1QL4 C1QTNF2 C1RL C1orf216 C1orf54 C3AR1 C3orf18 C4orf46 C6orf132 C7 C9orf40 CABYR CACNG4 CAD CADM1 CALHM2 CALHM5 CALY CAMK2N2 CASKIN1 CASP3 CASP4 CASS4 CAVIN2 CAVIN3 CBR1 CBX2 CCBE1 CCDC120 CCDC18 CCDC190 CCDC81 CCDC85C CCL2 CCN2 CCNB1 CCNB2 CCNF CD109 CD163L1 CD24 CD55 CD9 CDC20 CDC25B CDC25C CDC45 CDC6 CDC7 CDCA2 CDCA3 CDCA5 CDCA7 CDCA7L CDCA8 CDH10 CDH6 CDK1 CDK15 CDKN1C CDKN2B CDKN2C CDKN3 CDT1 CELF2 CEMIP2 CENPA CENPC CENPE CENPF CENPH CENPI CENPK CENPM CENPN CENPP CENPW CEP128 CEP152 CEP192 CEP55 CEP72 CEP78 CES4A CFAP20DC CFH CFLAR CGNL1 CHAF1A CHAF1B CHDH CHPF CHST15 CHST2 CHST6 CIP2A CIT CKAP2 CKAP2L CKS1B CLDN1 CLDN2 CLDN4 CLGN CLSPN CLSTN2 CNIH2 CNIH3 CNN1 CNTN1 CNTRL COASY COBLL1 COCH COL11A1 COL12A1 COL22A1 COL24A1 COL25A1 COL3A1 COL4A5 COL4A6 COL6A1 COL6A2 COL6A3 COL7A1 COL9A3 COLEC12 CORO2B CORO6 CPA4 CPE CRH CRHBP CRLF1 CRPPA CRYAB CSAD CTHRC1 CTSF CTSV CXCL12 CXCL8 CXorf38 CYBA CYP2S1 CYTL1 DAAM2 DBF4 DBF4B DCBLD2 DDIAS DDX10 DDX60L DECR1 DEF6 DEK DEPDC1 DEPDC1B DEPP1 DGCR6 DGKG DHFR DIAPH3 DIO2 DIRAS2 DLGAP5 DLL3 DLX1 DLX2 DLX5 DLX6 DMC1 DMD DMRTA1 DNER DPP7 DPPA4 DPYSL4 DRAXIN DSC3 DSCAM DSCC1 DSP DTL DTX3 DUSP6 DUT DYNLT3 E2F1 E2F2 E2F8 EBF2 EBF3 ECHDC3 ECT2 EDIL3 EDN1 EEF1A2 EEPD1 EGF EGR1 EHHADH ELOVL2 EME1 EME2 EMILIN1 EMP2 EMX2 EN1 ENC1 ENOX1 ENPP2 ENTREP2 EPB41 EPHB1 EPHB6 EPOP EPS8L2 ERCC6L ESCO2 ESPL1 ETS1 EVA1C EVC2 EXO1 EZH2 EZR F10 F11R F2RL1 FAM110A FAM111A FAM111B FAM162B FAM229B FAM89A FANCA FANCD2 FANCE FANCG FANCI FANK1 FAP FAR2 FAT3 FBLL1 FBN2 FBXO2 FBXO27 FBXO4 FBXO43 FBXO5 FCHO1 FERMT1 FGD4 FGF11 FGF16 FGF5 FHOD3 FIRRM FKBP11 FKBP5 FMNL1 FN1 FOS FOSB FOXC1 FOXD1 FOXL2 FOXL2NB FOXM1 FOXRED2 FREM1 FRRS1 FRY FRZB FSTL5 FUCA1 FUT4 FZD4 FZD6 G0S2 GAB3 GABRA5 GABRE GABRG3 GABRQ GADD45B GAL3ST3 GAL3ST4 GALNT14 GALNT5 GANC GAP43 GAREM2 GAS1 GAS2L3 GAS7 GASK1B GATA6 GBP1 GBP2 GBX2 GCK GCNT1 GCNT4 GDF10 GDF15 GDF6 GDNF GEM GFPT2 GFRA1 GGT1 GHR GINS1 GINS2 GINS3 GIPC3 GJD3 GLI3 GLIPR1 GLRX GNG2 GNGT2 GOLGA8A GOLGA8B GPC4 GPR155 GPR183 GPR37 GPR39 GPRASP1 GPRASP2 GPRASP3 GPRC5B GPRC5C GPSM2 GPSM3 GPX7 GRIA1 GRIA3 GRIK4 GRIPAP1 GRPR GSC GSDMD GSTK1 GSTM1 GSTM3 GTSE1 GYG2 H1-0 H2AC6 H2AX H2AZ1 H2AZ2 H2BC12 H2BC21 H2BC5 HAND2 HAPLN1 HAS2 HAS3 HASPIN HAUS8 HBEGF HCN2 HELLS HEPH HHAT HHIP HHIPL1 HIC1 HJURP HLA-A HLA-B HMGB1 HMGB2 HMGB3 HMGN2 HMMR HNMT HOMER2 HOXA2 HOXA3 HOXB2 HOXB3 HOXB4 HOXB7 HPCAL1 HROB HS3ST1 HSD17B3 HSF4 HSPA12A HTR7 HTRA3 HYLS1 ID2 IDUA IGF2BP3 IGFBP2 IGFBP3 IGFBP4 IGFBP5 IGFBP7 IGFN1 IKZF2 IL17D IL17RE IL6R INCENP INKA2 INSYN1 IQCJ IQGAP3 IQSEC3 IRAG1 IRAK1BP1 IRF6 IRS2 IRX1 IRX2 IRX3 IRX5 ISL1 ITGA11 ITGA6 ITGA7 ITGA8 ITGB8 ITPR3 ITPRIPL1 IZUMO4 JADE1 JAG1 JCAD KAZN KBTBD11 KCNJ12 KCNJ8 KCNK1 KCNK3 KCNK6 KCNN4 KCNS1 KCTD4 KCTD8 KHDC1 KHK KIAA1614 KIAA1671 KIAA1958 KIF11 KIF14 KIF15 KIF18A KIF18B KIF20A KIF20B KIF22 KIF23 KIF24 KIF26B KIF2C KIF4A KIFC1 KIFC2 KISS1 KIT KLF5 KLHL14 KNDC1 KNL1 KNTC1 KRT15 KRT19 KRT34 KRT7 KRTAP1-1 KRTAP2-3 KYNU L1CAM L3MBTL1 LAMA2 LAMA3 LAMA5 LAMTOR3 LAT LBR LDB3 LEF1 LENG8 LFNG LHX1 LIF LIG1 LIMS2 LIN28B LIN9 LIPG LIPH LITAF LMCD1 LMNB1 LMNB2 LMNTD1 LMO4 LMOD1 LOC728392 LOX LOXL2 LOXL3 LOXL4 LPAR1 LPAR3 LRP1B LRRC15 LRRC20 LRRC32 LRRCC1 LRRK1 LTBP1 LTBR LXN LYL1 LYPD6 LZTS1 MAB21L1 MACIR MACROH2A2 MAD2L1 MAGEB17 MAGEL2 MAN1A1 MAOA MAP10 MAP3K7CL MAP3K9 MAPRE3 MAST1 MATN3 MBNL3 MCCC2 MCM10 MCM2 MCM3 MCM4 MCM5 MCM6 MCM7 MCM8 MDFI ME1 ME3 MEGF6 MEIS3 MELK MEX3B MFAP5 MGAT3 MGMT MGST2 MICA MIS18A MIS18BP1 MKI67 MME MMP1 MN1 MND1 MNS1 MOCOS MOK MRGPRF MSTO1 MSX1 MSX2 MT1A MT1E MTBP MTFR2 MTUS1 MXD3 MXD4 MXRA5 MYBL2 MYL9 MYLK MYO1D MYO7B MYOCD MYORG NALF1 NBEAL2 NCALD NCAM1 NCAM2 NCAPD2 NCAPD3 NCAPG NCAPG2 NCAPH NDC1 NDC80 NDE1 NEFH NEFL NEIL3 NEK10 NEK2 NETO1 NETO2 NEURL1B NFASC NFIB NHERF1 NHLRC4 NHSL1 NIBAN1 NID2 NIPAL4 NKX2-5 NKX6-1 NLRX1 NMRK1 NOD1 NOVA1 NPAS1 NPAS2 NPB NPIPB15 NPR3 NPRL3 NPTX1 NR2C2AP NR4A2 NRBP2 NRGN NRN1 NRP2 NRXN3 NSD2 NSG1 NTN4 NTNG1 NTRK2 NUDT14 NUDT19 NUF2 NUP107 NUSAP1 OAS3 ODAD2 OLFML1 OPCML ORC1 OSR1 OTUD1 OTUD5 OXCT2 P2RX6 P3H2 P4HA1 P4HA2 PABPC1L PALM3 PALMD PAMR1 PANX2 PAPPA PARP12 PARP14 PARPBP PARVB PASK PAX3 PAX8 PBK PCDH18 PCDH9 PCDHA10 PCDHA11 PCDHA2 PCDHB10 PCDHB16 PCDHB5 PCDHGA10 PCDHGA8 PCDHGB2 PCDHGB4 PCDHGB5 PCDHGB7 PCDHGC4 PCDHGC5 PCK2 PCLAF PCNT PCSK1N PCSK6 PDE10A PDE12 PDE4A PDE5A PDE9A PDGFD PDK1 PDLIM1 PDLIM3 PDZD2 PEX11A PEX5L PGAM2 PGBD5 PGGHG PHF19 PHLDB2 PHOSPHO1 PIF1 PIM1 PIM2 PIMREG PIR PITX1 PITX2 PKMYT1 PKN3 PKNOX2 PKP4 PLAAT3 PLAT PLAU PLCE1 PLCL2 PLD3 PLK1 PLK4 PLPP4 PLPPR3 PLPPR4 PLXNB3 PM20D2 PNMA2 POC1A PODN PODXL POLA1 POLD1 POLE2 POLQ POSTN POU3F3 POU3F4 PPFIA4 PPL PPP1R13L PPP1R14A PPP2R2B PPP2R3A PQBP1 PRC1 PRDM1 PRDM16 PRDM8 PRDX4 PRELID3B PRIM1 PRKACB PRKCZ PRKG1 PRNP PROSER2 PRPS1 PRR11 PRRT2 PRSS12 PRUNE2 PSD4 PSMB8 PSMB9 PSMC3IP PSMD10 PSMD5 PSRC1 PTCH1 PTCHD4 PTGER2 PTGIR PTGIS PTGS1 PTGS2 PTPDC1 PTPRB PTX3 PXMP4 PXYLP1 QPRT RAB11FIP4 RAB27B RAB3IL1 RAB6B RAC2 RACGAP1 RAD21 RAD50 RAD51AP1 RAD54L RASGRF2 RASL10A RBL1 RBM24 RBP1 RCAN1 RCAN2 RCN3 RCOR2 RECQL4 RFC2 RFC3 RFC4 RFX2 RFX8 RGL1 RGS11 RGS4 RGS5 RMI2 RNF150 RNF157 RNLS ROBO4 ROR1 ROR2 RPP25 RPS6KA1 RPS6KA2 RRM1 RRM2 RTL8A RTL8B RUNX1T1 S100A6 S1PR1 S1PR3 SACK1D SAMD3 SAMD9 SAMD9L SAPCD2 SARDH SAT1 SCARA3 SCARF1 SCD5 SCG2 SCG5 SCN2A SCN8A SCN9A SDC2 SDSL SECTM1 SELENBP1 SELENOM SEMA3D SERPINB1 SERPINB2 SETDB2 SEZ6L2 SFMBT1 SFMBT2 SFRP1 SGO1 SGO2 SH3BGRL2 SH3RF2 SH3RF3 SHC2 SHCBP1 SHOX2 SIGLEC15 SKA1 SKA3 SLC12A7 SLC14A1 SLC16A4 SLC25A20 SLC29A1 SLC35A2 SLC37A1 SLC37A4 SLC38A5 SLC40A1 SLC43A2 SLC43A3 SLC44A5 SLC4A4 SLC7A14 SLC7A8 SLC9A3 SLCO2B1 SLFN11 SLFN13 SLIT2 SLIT3 SLITRK1 SLITRK5 SMC2 SMC3 SMC4 SMIM3 SMOC1 SNCA SNCAIP SNED1 SNRPN SORCS2 SOX17 SP110 SP140 SPAG1 SPAG5 SPARC SPC24 SPC25 SPINT2 SPMIP5 SPOCK1 SPON2 SPP1 SPRN SPRY4 SPTBN2 SREBF1 SRGAP1 SRPX2 SSTR1 ST3GAL5 ST6GAL2 ST8SIA1 ST8SIA2 STAC STARD8 STAT5A STC2 STEAP1 STEAP1B STIL STING1 STMN1 STMN2 STOM STRA6 STRIP2 STX17 STXBP2 SUGCT SULT1C4 SULT4A1 SVEP1 SYCE1L SYNE2 SYTL5 TACC3 TAF4B TBC1D19 TBC1D8 TBC1D8B TBX1 TBX2 TBX3 TBXA2R TBXAS1 TCAF2 TCEAL1 TCEAL2 TCEAL4 TCEAL7 TCF19 TCF7L1 TCIM TCIRG1 TCTA TEAD4 TEDC2 TEK TENT5B TES TESMIN TFAP2C TFAP4 TGFB2 TGM2 TGS1 THBD THBS1 THBS2 THEMIS2 THSD1 THUMPD2 THUMPD3 TICRR TIE1 TIMELESS TIPIN TJP1 TK1 TLE1 TLL1 TLR4 TLR6 TLX1 TM4SF18 TMC6 TMCC3 TMED3 TMEFF2 TMEM119 TMEM132D TMEM156 TMEM175 TMEM182 TMEM198 TMEM200A TMEM204 TMEM42 TMEM47 TMEM59L TMEM74B TMEM86A TMEM88 TMPO TNFAIP2 TNFRSF10D TNFRSF11A TNFRSF11B TNFRSF21 TNFSF15 TNNI3 TNNT1 TOP2A TOP6BL TOR4A TPD52L1 TPX2 TRAIP TRH TRIL TRIM14 TRIM38 TRIM47 TRIM55 TRIM58 TRIM59 TRIM7 TRIP13 TROAP TSPAN1 TSPAN11 TSPOAP1 TSPYL2 TTK TTYH2 TUSC1 TXNRD2 TYMS UBE2C UBE2T UCP2 UHRF1 UNC13A UPP1 USP1 UST VAMP1 VAMP5 VEGFA VILL VIT VSTM2L VSTM4 VWA5A VWCE WDHD1 WDR45 WDR62 WDR76 WLS WNT2B WNT5A WNT7B WWC1 XKR5 YPEL1 ZBTB38 ZBTB46 ZC3HAV1 ZC3HAV1L ZCCHC12 ZFHX4 ZFP82 ZIC1 ZIC4 ZIC5 ZMAT3 ZMAT4 ZNF138 ZNF185 ZNF22 ZNF229 ZNF300 ZNF367 ZNF385D ZNF423 ZNF469 ZNF488 ZNF501 ZNF506 ZNF512 ZNF544 ZNF568 ZNF594 ZNF619 ZNF621 ZNF630 ZNF681 ZNF747 ZNF783 ZNF785 ZNF829 ZNF844 ZNF880 ZNF90 ZNRF2 ZP1 ZWINT ZYG11A ZYX

Column: pbio.3000201.s016.xlsx-Fig_4F-Gene
Caption: WT, YAP−/−, and TAZ−/− hESCs. The numerical data underlying this figure are included in **S8 Data**  Numerical values of presented diagrams.(XLSX)  Click here for additional data file
Genes (273): ANLN APOBEC3B ARHGAP11A ARHGAP19 ARID3B ASF1B ASPM ATAD2 ATAD5 AURKB B3GALNT1 BARD1 BCL2 BCL2L11 BIRC5 BLM BRCA1 BRCA2 BUB1 BUB1B C18orf54 C1QL1 CCNA2 CCNB1 CCNB2 CCNF CDC20 CDC25C CDC45 CDC6 CDCA2 CDCA3 CDCA5 CDCA8 CDK1 CDKN1C CDKN2C CDKN3 CDT1 CENPA CENPE CENPF CENPH CENPI CENPK CENPM CENPN CENPP CENPW CEP128 CEP152 CEP55 CHAF1B CIP2A CIT CKAP2 CKAP2L CKS1B CLDN4 CLSPN COCH COL25A1 CTHRC1 CTSV CXCL12 CYP2S1 DBF4 DBF4B DDIAS DEK DEPDC1 DEPDC1B DIAPH3 DLGAP5 DMC1 DTL E2F8 EEPD1 ELOVL2 EME1 EMP2 ERCC6L ESCO2 ESPL1 EXO1 EZH2 FAM110A FAM111A FAM111B FANCA FANCD2 FANCE FANCG FANCI FBXO5 FIRRM FKBP5 FOS FOXM1 FUT4 GAL3ST3 GAS2L3 GBX2 GDF10 GFRA1 GINS1 GINS2 GINS3 GIPC3 GPX7 GSDMD GSTM1 GTSE1 H1-0 H2AX H2AZ1 HASPIN HAUS8 HELLS HIC1 HJURP HMGB1 HMGB2 HMGN2 HMMR HOXB3 HOXB4 HTRA3 INCENP IQGAP3 IRF6 ITPRIPL1 KCNAB3 KIF11 KIF14 KIF15 KIF18A KIF18B KIF20A KIF20B KIF22 KIF23 KIF24 KIF2C KIF4A KIFC1 KISS1 KNL1 KNTC1 LIN28B LIN9 LMNB1 MAD2L1 MBNL3 MCM10 MCM3 MCM5 MCM6 MCM7 MELK MGMT MIS18A MIS18BP1 MKI67 MND1 MTFR2 MXD3 MYBL2 MYO7B NASP NCAPD2 NCAPD3 NCAPG NCAPG2 NCAPH NDC80 NEFH NEIL3 NEK2 NEURL1B NSD2 NUF2 NUSAP1 OAS3 OLFML1 ORC1 PARPBP PASK PAX3 PBK PCLAF PDE10A PDZD2 PHF19 PIF1 PIMREG PKMYT1 PKN3 PLK1 PLK4 POC1A POLA1 POLE2 POLQ PRC1 PRR11 PSMC3IP PSRC1 PTCH1 RACGAP1 RAD51AP1 RAD54L RAMP2 RBL1 RBP1 RCOR2 RFC3 RFC4 RFX2 RNASEH2A RNF157 RRM2 SACK1D SAPCD2 SCARA3 SGO1 SGO2 SHCBP1 SKA1 SKA3 SLC43A3 SMC4 SNCAIP SPAG5 SPC24 SPC25 SPON2 STIL STMN1 STRA6 SYNE2 TACC3 TCEAL2 TCF19 TEDC2 TEK TICRR TIE1 TIMELESS TK1 TLL1 TMEM119 TMEM204 TMEM88 TMPO TOP2A TPX2 TRAIP TRIM47 TRIM59 TRIP13 TROAP TSPOAP1 TTK UBE2C UBE2T USP1 WDR62 WDR76 ZNF367 ZNF501 ZNF506 ZWINT

Column: pbio.3000201.s016.xlsx-Fig_4G-Gene
Caption: WT, YAP−/−, and TAZ−/− hESCs. The numerical data underlying this figure are included in **S8 Data**  Numerical values of presented diagrams.(XLSX)  Click here for additional data file
Genes (30): ANLN ASPM AURKB BIRC5 BUB1 CCNA2 CCNB1 CDC20 CENPF CEP55 CKS1B CXCL12 DEK DLGAP5 GTSE1 H2AZ1 HMGB1 KIF11 KIF2C MCM7 MYBL2 NASP NUSAP1 PRC1 RRM2 SMC4 TACC3 TK1 TMPO TOP2A
